Paper: PMC4993770
Source: Rummagene, which extracts columns of genes from supplementary tables. Genes are given as human symbols even where the study used another organism, and not in the table's order.

Column: fnhum-10-00422.nxml--Gene
Caption: linked to the globularization of the anatomically-modern human (AMH) skull (see Boeckx and Benítez-Burraco, **2**)  Genes discussed in Section Schizophrenia-related genes and some evolutionary concernsKDM5BLHX2MAPK1MAPK14MECP2MEF2AMETNCAM1NCOA6NFASCNKX2-1NODALNOTCH1NOVA1NR1H2NRG1NRG3NTN1OTX2PAK5PAK6PARP1PAX3PAX6PCDH11PCM1PCNTPDGFRPDX1PIN1PITPNAPLAURPOU3F2PQBP1PTENPTPRBPVALBRELNROBO1ROBO2RUNX1RUNX2RUNX3SATB2SFRP2SHHSIRT1SIX3SLIT1SLIT2SLITRK3SMAD9SMURF1SOLHSOX10SOX2SOX3SOX9BSPAG5SPC7SPP1SRGAP2SRGAP3SRPX2TBR1TGFBTLE2TLE3TP53TSC1USF1USH2AVCAM1VCANVDRWNT5AYAP1ZBTB20ZFHX1BZNF804A
Genes (80): DLX6 ARHGEF6 FEZF2 ELAVL2 GAD1 EP300 ANAPC10 CLOCK BCL11B DLX5 DLX2 ARX GTF2I DNAAF4 FOXP2 ARHGAP32 AKT1 FOXA1 EGR1 DISP1 BMP7 DLL1 CNR1 HOXA2 GRIN2A DPP10 BAZ2A CMIP DLX1 CKAP5 CDC42BPB CDKN1A ELP4 FOXO1 CDH1 FGF7 CACNA1I BGLAP CITED2 BMP2 APOE FOXG1 DUSP1 ETV4 CTNNB1 AUTS2 FOXA2 GBX2 FOXP1 ASPM ITGB4 CDC42EP4 DISC1 DIP2A ABL1 FMR1 ERBB4 DYRK1A ASCL1 HES1 KATNA1 GLI3 CEBPB CACNA1C CNTNAP2 FGF8 HRAS CEP192 DCC FGFR1 EXOC6B CBL CREBBP FLNA CDC42 HTR1A GTF3C3 GADD45G EGFR EMX2

Column: fnhum-10-00422.nxml--Gene_1
Genes (79): PDGFRB SHH SRGAP2 MAPK1 MEF2A SLIT1 ZEB2 SIX3 PCNT ROBO1 TLE3 NRG1 TSC1 USF1 NKX2-1 SRGAP3 KDM5B ROBO2 TLE2 PLAUR SPAG5 SOX2 PCSK7 USH2A SMAD9 RUNX2 PTPRB PARP1 PAK6 PAX3 TP53 PTEN PVALB PITPNA SRPX2 VCAM1 PQBP1 NODAL NR1H2 RUNX3 PAX6 SOX10 PIN1 MECP2 VDR MAPK14 SFRP2 ZNF804A SPP1 SLITRK3 OTX2 SMURF1 LHX2 WNT5A MET NCAM1 PCM1 NRG3 CAPN15 ZBTB20 YAP1 PDX1 TBR1 RUNX1 RELN VCAN TGFB1 SLIT2 NTN1 NOTCH1 NCOA6 PAK5 NOVA1 SOX3 SIRT1 NFASC POU3F2 PCDH11X SATB2
